Paper: PMC12524632
Gene lists read by software from the paper's tables and supplementary files (Rummagene). Names were converted to human gene symbols, whatever the organism studied; row order is not kept.

Column: ijms-26-09402.nxml-Table_2-Gene_Symbol
Genes (15): LGALS9B LGALS7 LGALS14 LGALS3BP LGALS3 LGALS13 LGALS8 LGALS2 LGALS12 LGALS9C LGALS9 LGALS16 LGALS1 LGALS4 CLC
